Gene lists read by software from the paper's tables and supplementary files (Rummagene). Names were converted to human gene symbols, whatever the organism studied; row order is not kept.

Genes (762): ACKR1, ACKR2, ACKR3, ACKR4, ACKR5, ADCYAP1R1, ADGRA1, ADGRD1, ADGRD2, ADGRE1, ADGRE2, ADGRE3, ADGRE5, ADGRF1, ADGRF4, ADGRG1, ADGRG2, ADGRG3, ADGRG5, ADGRL4, ADORA1, ADORA2A, ADORA2B, ADORA3, ADRA1A, ADRA1B, ADRA1D, ADRA2A, ADRA2B, ADRA2C, ADRB1, ADRB2, ADRB3, AGTR1, AGTR2, APLNR, AVPR1A, AVPR1B, AVPR2, BDKRB1, BDKRB2, BRS3, C3AR1, C5AR1, C5AR2, CALCR, CALCRL, CCKAR, CCKBR, CCR1, CCR10, CCR2, CCR3, CCR4, CCR5, CCR6, CCR7, CCR8, CCR9, CCRL2, CHRM1, CHRM2, CHRM3, CHRM4, CHRM5, CMKLR1, CMKLR2, CNR1, CNR2, CRHR1, CRHR2, CX3CR1, CXCR1, CXCR2, CXCR3, CXCR4, CXCR5, CXCR6, CYSLTR1, CYSLTR2, DRD1, DRD2, DRD3, DRD4, DRD5, EDNRA, EDNRB, F2R, F2RL1, F2RL2, F2RL3, FFAR1, FFAR2, FFAR3, FFAR4, FPR1, FPR2, FPR3, FSHR, FZD1, FZD10, FZD2, FZD3, FZD4, FZD5, FZD6, FZD7, FZD8, FZD9, GABBR1, GABBR2, GALR1, GALR2, GALR3, GCGR, GHRHR, GHSR, GIPR, GLP1R, GLP2R, GNRHR, GPBAR1, GPER1, GPR101, GPR119, GPR12, GPR132, GPR135, GPR139, GPR141, GPR142, GPR143, GPR146, GPR148, GPR149, GPR15, GPR150, GPR151, GPR152, GPR153, GPR156, GPR157, GPR160, GPR161, GPR162, GPR17, GPR171, GPR173, GPR174, GPR176, GPR183, GPR19, GPR20, GPR21, GPR22, GPR25, GPR26, GPR27, GPR3, GPR31, GPR32, GPR33, GPR34, GPR37, GPR37L1, GPR39, GPR4, GPR42, GPR45, GPR50, GPR52, GPR55, GPR6, GPR61, GPR62, GPR63, GPR65, GPR68, GPR75, GPR78, GPR82, GPR83, GPR84, GPR85, GPR87, GPR88, GPRC5A, GPRC5B, GPRC5C, GPRC5D, GPRC6A, GRM2, GRM3, GRM4, GRM6, GRM7, GRM8, GRPR, HCAR1, HCAR2, HCAR3, HCRTR1, HCRTR2, HRH1, HRH2, HRH3, HRH4, HTR1A, HTR1B, HTR1D, HTR1E, HTR1F, HTR2A, HTR2B, HTR2C, HTR4, HTR5A, HTR6, HTR7, KISS1R, LGR4, LGR5, LGR6, LHCGR, LPAR1, LPAR2, LPAR3, LPAR4, LPAR5, LPAR6, LTB4R, LTB4R2, MAS1, MAS1L, MC1R, MC2R, MC3R, MC4R, MC5R, MCHR1, MCHR2, MLNR, MRGPRD, MRGPRE, MRGPRF, MRGPRG, MRGPRX1, MRGPRX2, MRGPRX3, MRGPRX4, MTNR1A, MTNR1B, NMBR, NMUR1, NMUR2, NPBWR1, NPBWR2, NPFFR1, NPFFR2, NPSR1, NPY1R, NPY2R, NPY4R2, NPY5R, NTSR1, NTSR2, OPN1LW, OPN1MW3, OPN1SW, OPN3, OPN4, OPN5, OPRD1, OPRK1, OPRL1, OPRM1, OR10A2, OR10A3, OR10A4, OR10A5, OR10A6, OR10A7, OR10AD1, OR10AG1, OR10C1, OR10D3, OR10G2, OR10G3, OR10G4, OR10G6, OR10G7, OR10G8, OR10G9, OR10H1, OR10H2, OR10H3, OR10H4, OR10H5, OR10J1, OR10J4, OR10J5, OR10K1, OR10K2, OR10P1, OR10Q1, OR10R2, OR10S1, OR10T2, OR10V1, OR10W1, OR10X1, OR10Z1, OR11A1, OR11G2, OR11H1, OR11H12, OR11H2, OR11H4, OR11H6, OR11H7, OR11L1, OR12D1, OR12D2, OR12D3, OR13A1, OR13C2, OR13C3, OR13C4, OR13C5, OR13C8, OR13C9, OR13D1, OR13F1, OR13G1, OR13H1, OR13J1, OR14A16, OR14A2, OR14C36, OR14I1, OR14J1, OR14K1, OR14L1, OR1A1, OR1A2, OR1B1, OR1C1, OR1D2, OR1D5, OR1E1, OR1E2, OR1F1, OR1G1, OR1I1, OR1J1, OR1J2, OR1J4, OR1K1, OR1L1, OR1L3, OR1L4, OR1L6, OR1L8, OR1M1, OR1N1, OR1N2, OR1Q1, OR1S1, OR1S2, OR2A1, OR2A12, OR2A14, OR2A2, OR2A25, OR2A4, OR2A5, OR2A7, OR2AE1, OR2AG1, OR2AG2, OR2AJ1, OR2AK2, OR2AP1, OR2AT4, OR2B11, OR2B2, OR2B3, OR2B6, OR2C1, OR2C3, OR2D2, OR2D3, OR2F1, OR2F2, OR2G2, OR2G3, OR2G6, OR2H1, OR2H2, OR2I1, OR2J1, OR2J2, OR2J3, OR2K2, OR2L13, OR2L2, OR2L3, OR2L5, OR2L8, OR2M2, OR2M3, OR2M4, OR2M5, OR2M7, OR2S2, OR2T1, OR2T10, OR2T11, OR2T12, OR2T2, OR2T27, OR2T29, OR2T3, OR2T33, OR2T34, OR2T35, OR2T4, OR2T5, OR2T6, OR2T7, OR2T8, OR2V1, OR2V2, OR2W1, OR2W3, OR2Y1, OR2Z1, OR3A1, OR3A2, OR3A3, OR4A15, OR4A16, OR4A47, OR4A5, OR4B1, OR4C11, OR4C12, OR4C13, OR4C15, OR4C16, OR4C3, OR4C45, OR4C46, OR4C5, OR4C6, OR4D1, OR4D10, OR4D11, OR4D2, OR4D5, OR4D6, OR4D9, OR4E1, OR4E2, OR4F15, OR4F16, OR4F17, OR4F21, OR4F5, OR4F6, OR4K1, OR4K13, OR4K14, OR4K15, OR4K17, OR4K2, OR4K5, OR4L1, OR4M1, OR4M2, OR4M2B, OR4N2, OR4N4, OR4N4C, OR4N5, OR4P4, OR4Q2, OR4Q3, OR4S1, OR4S2, OR4X1, OR4X2, OR51A2, OR51A4, OR51A7, OR51B2, OR51B4, OR51B5, OR51B6, OR51D1, OR51E1, OR51E2, OR51F1, OR51F2, OR51G1, OR51G2, OR51I1, OR51I2, OR51L1, OR51M1, OR51Q1, OR51S1, OR51T1, OR51V1, OR52A1, OR52B2, OR52B4, OR52B6, OR52D1, OR52E1, OR52E2, OR52E4, OR52E5, OR52E6, OR52E8, OR52H1, OR52I1, OR52I2, OR52J3, OR52K1, OR52K2, OR52L1, OR52M1, OR52N1, OR52N2, OR52N4, OR52N5, OR52R1, OR52W1, OR56A1, OR56A3, OR56A4, OR56A5, OR56B1, OR56B2, OR56B4, OR5A1, OR5A2, OR5AC2, OR5AK2, OR5AL1, OR5AN1, OR5AP2, OR5AR1, OR5AS1, OR5AU1, OR5B12, OR5B17, OR5B2, OR5B21, OR5B3, OR5C1, OR5D13, OR5D14, OR5D16, OR5D18, OR5F1, OR5H1, OR5H14, OR5H15, OR5H2, OR5H6, OR5I1, OR5J2, OR5K1, OR5K2, OR5K3, OR5K4, OR5L1, OR5L2, OR5M1, OR5M10, OR5M11, OR5M3, OR5M8, OR5M9, OR5P2, OR5P3, OR5T1, OR5T2, OR5T3, OR5V1, OR5W2, OR6A2, OR6B1, OR6B2, OR6B3, OR6C1, OR6C2, OR6C3, OR6C4, OR6C6, OR6C65, OR6C68, OR6C70, OR6C74, OR6C75, OR6C76, OR6F1, OR6J1, OR6K2, OR6K3, OR6K6, OR6M1, OR6N1, OR6N2, OR6P1, OR6Q1, OR6S1, OR6T1, OR6V1, OR6X1, OR6Y1, OR7A10, OR7A17, OR7A5, OR7C1, OR7C2, OR7D2, OR7D4, OR7E24, OR7G1, OR7G2, OR7G3, OR8A1, OR8B12, OR8B2, OR8B3, OR8B4, OR8B8, OR8D1, OR8D2, OR8D4, OR8G1, OR8G5, OR8H1, OR8H2, OR8H3, OR8I2, OR8J1, OR8J3, OR8K1, OR8K3, OR8K5, OR8S1, OR8U1, OR8U3, OR8U8, OR8U9, OR9A2, OR9A4, OR9G1, OR9G4, OR9G9, OR9I1, OR9K2, OR9Q1, OR9Q2, OXER1, OXGR1, OXTR, P2RY1, P2RY10, P2RY11, P2RY12, P2RY13, P2RY14, P2RY2, P2RY4, P2RY6, P2RY8, PRLHR, PROKR1, PROKR2, PTAFR, PTGDR, PTGDR2, PTGER1, PTGER2, PTGER3, PTGER4, PTGFR, PTGIR, PTH1R, PTH2R, QRFPR, RGR, RHO, RRH, RXFP1, RXFP2, RXFP3, RXFP4, S1PR1, S1PR2, S1PR3, S1PR4, S1PR5, SCTR, SMO, SSTR1, SSTR2, SSTR3, SSTR4, SSTR5, SUCNR1, TAAR1, TAAR2, TAAR5, TAAR6, TAAR8, TAAR9, TACR1, TACR2, TACR3, TAS1R1, TAS1R2, TAS1R3, TAS2R1, TAS2R10, TAS2R13, TAS2R14, TAS2R16, TAS2R19, TAS2R20, TAS2R3, TAS2R30, TAS2R31, TAS2R38, TAS2R39, TAS2R4, TAS2R40, TAS2R41, TAS2R42, TAS2R43, TAS2R46, TAS2R5, TAS2R50, TAS2R60, TAS2R7, TAS2R8, TAS2R9, TBXA2R, TRHR, TSHR, UTS2R, VIPR1, VIPR2, VN1R1, VN1R2, VN1R4, VN1R5
Column: 41467_2026_76564_MOESM3_ESM.xlsx-Canonical-gene_id

Genes (375): ADCYAP1R1, ADGRD2, ADGRE2, ADGRE3, ADORA1, ADORA2A, ADORA2B, ADORA3, ADRA1A, ADRA1B, BRS3, CALCR, CCR7, CHRM1, CHRM3, CHRM4, CHRM5, CXCR4, DRD1, DRD2, DRD3, DRD4, FPR1, FZD1, FZD10, FZD2, FZD4, FZD6, FZD7, FZD8, GCGR, GHRHR, GHSR, GIPR, GLP1R, GLP2R, GPR101, GPR119, GPR12, GPR135, GPR15, GPR150, GPR157, GPR161, GPR17, GPR176, GPR20, GPR21, GPR22, GPR25, GPR26, GPR31, GPR32, GPR33, GPR34, GPR35, GPR37, GPR39, GPR45, GPR50, GPR52, GPR55, GPR6, GPR62, GPR68, GPR75, GPR82, GPRC5A, GPRC5D, GPRC6A, GRPR, HCRTR1, HCRTR2, HRH1, HRH2, HTR1E, HTR2B, HTR4, HTR5A, HTR6, HTR7, LHCGR, MC1R, MC3R, MC4R, MC5R, MTNR1A, MTNR1B, NPY2R, NPY4R2, OPN1MW3, OPN5, OR10A3, OR10A7, OR10AG1, OR10G2, OR10G3, OR10G4, OR10G7, OR10G8, OR10H1, OR10H2, OR10H3, OR10H4, OR10H5, OR10J1, OR10J5, OR10K1, OR10Q1, OR10T2, OR10V1, OR10Z1, OR11G2, OR11H1, OR11H12, OR11H2, OR11H4, OR11L1, OR12D2, OR12D3, OR13A1, OR13C2, OR13C4, OR13C5, OR13C8, OR13C9, OR13F1, OR13G1, OR13H1, OR13J1, OR1A1, OR1A2, OR1B1, OR1C1, OR1D5, OR1I1, OR1J1, OR1J4, OR1K1, OR1L8, OR1M1, OR1N2, OR1S1, OR2A7, OR2AK2, OR2AT4, OR2B11, OR2D3, OR2G2, OR2G3, OR2G6, OR2J2, OR2J3, OR2L3, OR2L8, OR2M2, OR2M4, OR2M7, OR2S2, OR2T1, OR2T10, OR2T11, OR2T27, OR2T29, OR2T3, OR2T33, OR2T34, OR2T35, OR2T4, OR2T5, OR2V1, OR2W1, OR2Y1, OR3A2, OR3A3, OR4A15, OR4A16, OR4A47, OR4A5, OR4B1, OR4C12, OR4C13, OR4C15, OR4C16, OR4C3, OR4C46, OR4C5, OR4C6, OR4D2, OR4D5, OR4D6, OR4D9, OR4F15, OR4F5, OR4K1, OR4K14, OR4K17, OR4K5, OR4M1, OR4M2, OR4M2B, OR4N2, OR4N4, OR4N4C, OR4N5, OR4Q2, OR4Q3, OR4S1, OR4X1, OR4X2, OR51A2, OR51A4, OR51A7, OR51B4, OR51B5, OR51B6, OR51F2, OR51G2, OR51I1, OR51I2, OR51L1, OR51M1, OR51Q1, OR51S1, OR51T1, OR51V1, OR52A1, OR52B2, OR52B4, OR52B6, OR52D1, OR52E2, OR52E4, OR52E5, OR52E6, OR52E8, OR52H1, OR52I1, OR52J3, OR52K1, OR52L1, OR52N1, OR52N2, OR52N4, OR52N5, OR52R1, OR56A4, OR56B4, OR5A2, OR5AC2, OR5AK2, OR5AN1, OR5AP2, OR5AR1, OR5AS1, OR5AU1, OR5B2, OR5B21, OR5D13, OR5D14, OR5D16, OR5D18, OR5F1, OR5H1, OR5H14, OR5H15, OR5H2, OR5H6, OR5J2, OR5K1, OR5K2, OR5K3, OR5K4, OR5L1, OR5L2, OR5M1, OR5M10, OR5M11, OR5M3, OR5M8, OR5M9, OR5P2, OR5P3, OR5T2, OR5T3, OR5V1, OR6B1, OR6C1, OR6C3, OR6C6, OR6C65, OR6C68, OR6C70, OR6C76, OR6F1, OR6K2, OR6K3, OR6M1, OR6N1, OR6P1, OR6Q1, OR6S1, OR6T1, OR6V1, OR6X1, OR7A17, OR7A5, OR7D2, OR7G2, OR7G3, OR8A1, OR8B12, OR8B2, OR8B3, OR8D2, OR8D4, OR8G5, OR8H1, OR8H2, OR8H3, OR8I2, OR8J1, OR8J3, OR8K1, OR8K3, OR8K5, OR8S1, OR8U1, OR8U8, OR8U9, OR9A2, OR9A4, OR9G4, OR9I1, OR9K2, OR9Q1, OXTR, P2RY1, P2RY10, P2RY11, P2RY8, PTGDR, PTGER1, PTGER2, PTGER3, PTGFR, PTH1R, RGR, RRH, SCTR, SSTR1, SSTR2, SSTR3, SSTR4, SSTR5, TAS2R1, TAS2R10, TAS2R13, TAS2R14, TAS2R16, TAS2R3, TAS2R39, TAS2R4, TAS2R41, TAS2R43, TAS2R46, TAS2R5, TAS2R50, TAS2R60, TAS2R7, TAS2R8, TBXA2R, TRHR, VIPR1, VIPR2
Column: 41467_2026_76564_MOESM4_ESM.xlsx-All_Receptors-Gene_Names

Genes (765): ACKR1, ACKR2, ACKR3, ACKR4, ACKR5, ADCYAP1R1, ADGRA1, ADGRD1, ADGRD2, ADGRE1, ADGRE2, ADGRE3, ADGRE5, ADGRF1, ADGRF4, ADGRG1, ADGRG2, ADGRG3, ADGRG5, ADGRL4, ADORA1, ADORA2A, ADORA2B, ADORA3, ADRA1A, ADRA1B, ADRA1D, ADRA2A, ADRA2B, ADRA2C, ADRB1, ADRB2, ADRB3, AGTR1, AGTR2, APLNR, AVPR1A, AVPR1B, AVPR2, BDKRB1, BDKRB2, BRS3, C3AR1, C5AR1, C5AR2, CALCR, CALCRL, CCKAR, CCKBR, CCR1, CCR10, CCR2, CCR3, CCR4, CCR5, CCR6, CCR7, CCR8, CCR9, CCRL2, CHRM1, CHRM2, CHRM3, CHRM4, CHRM5, CMKLR1, CMKLR2, CNR1, CNR2, CRHR1, CRHR2, CX3CR1, CXCR1, CXCR2, CXCR3, CXCR4, CXCR5, CXCR6, CYSLTR1, CYSLTR2, DRD1, DRD2, DRD3, DRD4, DRD5, EDNRA, EDNRB, F2R, F2RL1, F2RL2, F2RL3, FFAR1, FFAR2, FFAR3, FFAR4, FPR1, FPR2, FPR3, FSHR, FZD1, FZD10, FZD2, FZD3, FZD4, FZD5, FZD6, FZD7, FZD8, FZD9, GABBR1, GABBR2, GALR1, GALR2, GALR3, GCGR, GHRHR, GHSR, GIPR, GLP1R, GLP2R, GNRHR, GPBAR1, GPER1, GPR101, GPR119, GPR12, GPR132, GPR135, GPR139, GPR141, GPR142, GPR143, GPR146, GPR148, GPR149, GPR15, GPR150, GPR151, GPR152, GPR153, GPR156, GPR157, GPR160, GPR161, GPR162, GPR17, GPR171, GPR173, GPR174, GPR176, GPR18, GPR183, GPR19, GPR20, GPR21, GPR22, GPR25, GPR26, GPR27, GPR3, GPR31, GPR32, GPR33, GPR34, GPR35, GPR37, GPR37L1, GPR39, GPR4, GPR42, GPR45, GPR50, GPR52, GPR55, GPR6, GPR61, GPR62, GPR63, GPR65, GPR68, GPR75, GPR78, GPR82, GPR83, GPR84, GPR85, GPR87, GPR88, GPRC5A, GPRC5B, GPRC5C, GPRC5D, GPRC6A, GRM2, GRM3, GRM4, GRM6, GRM7, GRM8, GRPR, HCAR1, HCAR2, HCAR3, HCRTR1, HCRTR2, HRH1, HRH2, HRH3, HRH4, HTR1A, HTR1B, HTR1D, HTR1E, HTR1F, HTR2A, HTR2B, HTR2C, HTR4, HTR5A, HTR6, HTR7, KISS1R, LGR4, LGR5, LGR6, LHCGR, LPAR1, LPAR2, LPAR3, LPAR4, LPAR5, LPAR6, LTB4R, LTB4R2, MAS1, MAS1L, MC1R, MC2R, MC3R, MC4R, MC5R, MCHR1, MCHR2, MLNR, MRGPRD, MRGPRE, MRGPRF, MRGPRG, MRGPRX1, MRGPRX2, MRGPRX3, MRGPRX4, MTNR1A, MTNR1B, NMBR, NMUR1, NMUR2, NPBWR1, NPBWR2, NPFFR1, NPFFR2, NPSR1, NPY1R, NPY2R, NPY4R2, NPY5R, NTSR1, NTSR2, OPN1LW, OPN1MW3, OPN1SW, OPN3, OPN4, OPN5, OPRD1, OPRK1, OPRL1, OPRM1, OR10A2, OR10A3, OR10A4, OR10A5, OR10A6, OR10A7, OR10AD1, OR10AG1, OR10C1, OR10D3, OR10G2, OR10G3, OR10G4, OR10G6, OR10G7, OR10G8, OR10G9, OR10H1, OR10H2, OR10H3, OR10H4, OR10H5, OR10J1, OR10J4, OR10J5, OR10K1, OR10K2, OR10P1, OR10Q1, OR10R2, OR10S1, OR10T2, OR10V1, OR10W1, OR10X1, OR10Z1, OR11A1, OR11G2, OR11H1, OR11H12, OR11H2, OR11H4, OR11H6, OR11H7, OR11L1, OR12D1, OR12D2, OR12D3, OR13A1, OR13C2, OR13C3, OR13C4, OR13C5, OR13C8, OR13C9, OR13D1, OR13F1, OR13G1, OR13H1, OR13J1, OR14A16, OR14A2, OR14C36, OR14I1, OR14J1, OR14K1, OR14L1, OR1A1, OR1A2, OR1B1, OR1C1, OR1D2, OR1D5, OR1E1, OR1E2, OR1F1, OR1G1, OR1I1, OR1J1, OR1J2, OR1J4, OR1K1, OR1L1, OR1L3, OR1L4, OR1L6, OR1L8, OR1M1, OR1N1, OR1N2, OR1Q1, OR1S1, OR1S2, OR2A1, OR2A12, OR2A14, OR2A2, OR2A25, OR2A4, OR2A5, OR2A7, OR2AE1, OR2AG1, OR2AG2, OR2AJ1, OR2AK2, OR2AP1, OR2AT4, OR2B11, OR2B2, OR2B3, OR2B6, OR2C1, OR2C3, OR2D2, OR2D3, OR2F1, OR2F2, OR2G2, OR2G3, OR2G6, OR2H1, OR2H2, OR2I1, OR2J1, OR2J2, OR2J3, OR2K2, OR2L13, OR2L2, OR2L3, OR2L5, OR2L8, OR2M2, OR2M3, OR2M4, OR2M5, OR2M7, OR2S2, OR2T1, OR2T10, OR2T11, OR2T12, OR2T2, OR2T27, OR2T29, OR2T3, OR2T33, OR2T34, OR2T35, OR2T4, OR2T5, OR2T6, OR2T7, OR2T8, OR2V1, OR2V2, OR2W1, OR2W3, OR2Y1, OR2Z1, OR3A1, OR3A2, OR3A3, OR4A15, OR4A16, OR4A47, OR4A5, OR4B1, OR4C11, OR4C12, OR4C13, OR4C15, OR4C16, OR4C3, OR4C45, OR4C46, OR4C5, OR4C6, OR4D1, OR4D10, OR4D11, OR4D2, OR4D5, OR4D6, OR4D9, OR4E1, OR4E2, OR4F15, OR4F16, OR4F17, OR4F21, OR4F5, OR4F6, OR4K1, OR4K13, OR4K14, OR4K15, OR4K17, OR4K2, OR4K5, OR4L1, OR4M1, OR4M2, OR4M2B, OR4N2, OR4N4, OR4N4C, OR4N5, OR4P4, OR4Q2, OR4Q3, OR4S1, OR4S2, OR4X1, OR4X2, OR51A2, OR51A4, OR51A7, OR51B2, OR51B4, OR51B5, OR51B6, OR51D1, OR51E1, OR51E2, OR51F1, OR51F2, OR51G1, OR51G2, OR51I1, OR51I2, OR51L1, OR51M1, OR51Q1, OR51S1, OR51T1, OR51V1, OR52A1, OR52B2, OR52B4, OR52B6, OR52D1, OR52E1, OR52E2, OR52E4, OR52E5, OR52E6, OR52E8, OR52H1, OR52I1, OR52I2, OR52J3, OR52K1, OR52K2, OR52L1, OR52M1, OR52N1, OR52N2, OR52N4, OR52N5, OR52R1, OR52W1, OR56A1, OR56A3, OR56A4, OR56A5, OR56B1, OR56B2, OR56B4, OR5A1, OR5A2, OR5AC2, OR5AK2, OR5AL1, OR5AN1, OR5AP2, OR5AR1, OR5AS1, OR5AU1, OR5B12, OR5B17, OR5B2, OR5B21, OR5B3, OR5C1, OR5D13, OR5D14, OR5D16, OR5D18, OR5F1, OR5H1, OR5H14, OR5H15, OR5H2, OR5H6, OR5I1, OR5J2, OR5K1, OR5K2, OR5K3, OR5K4, OR5L1, OR5L2, OR5M1, OR5M10, OR5M11, OR5M3, OR5M8, OR5M9, OR5P2, OR5P3, OR5T1, OR5T2, OR5T3, OR5V1, OR5W2, OR6A2, OR6B1, OR6B2, OR6B3, OR6C1, OR6C2, OR6C3, OR6C4, OR6C6, OR6C65, OR6C68, OR6C70, OR6C74, OR6C75, OR6C76, OR6F1, OR6J1, OR6K2, OR6K3, OR6K6, OR6M1, OR6N1, OR6N2, OR6P1, OR6Q1, OR6S1, OR6T1, OR6V1, OR6X1, OR6Y1, OR7A10, OR7A17, OR7A5, OR7C1, OR7C2, OR7D2, OR7D4, OR7E24, OR7G1, OR7G2, OR7G3, OR8A1, OR8B12, OR8B2, OR8B3, OR8B4, OR8B8, OR8D1, OR8D2, OR8D4, OR8G1, OR8G5, OR8H1, OR8H2, OR8H3, OR8I2, OR8J1, OR8J3, OR8K1, OR8K3, OR8K5, OR8S1, OR8U1, OR8U3, OR8U8, OR8U9, OR9A2, OR9A4, OR9G1, OR9G4, OR9G9, OR9I1, OR9K2, OR9Q1, OR9Q2, OXER1, OXGR1, OXTR, P2RY1, P2RY10, P2RY11, P2RY12, P2RY13, P2RY14, P2RY2, P2RY4, P2RY6, P2RY8, PRLHR, PROKR1, PROKR2, PTAFR, PTGDR, PTGDR2, PTGER1, PTGER2, PTGER3, PTGER4, PTGFR, PTGIR, PTH1R, PTH2R, QRFPR, RGR, RHO, RRH, RXFP1, RXFP2, RXFP3, RXFP4, S1PR1, S1PR2, S1PR3, S1PR4, S1PR5, SCTR, SMO, SSTR1, SSTR2, SSTR3, SSTR4, SSTR5, SUCNR1, TAAR1, TAAR2, TAAR5, TAAR6, TAAR8, TAAR9, TACR1, TACR2, TACR3, TAS1R1, TAS1R2, TAS1R3, TAS2R1, TAS2R10, TAS2R13, TAS2R14, TAS2R16, TAS2R19, TAS2R20, TAS2R3, TAS2R30, TAS2R31, TAS2R38, TAS2R39, TAS2R4, TAS2R40, TAS2R41, TAS2R42, TAS2R43, TAS2R46, TAS2R5, TAS2R50, TAS2R60, TAS2R7, TAS2R8, TAS2R9, TBXA2R, TRHR, TSHR, UTS2R, VIPR1, VIPR2, VN1R1, VN1R2, VN1R4, VN1R5, XCR1
Column: 41467_2026_76564_MOESM5_ESM.xlsx-Sheet1-hgnc_symbol

Genes (744): ACKR1, ACKR2, ACKR3, ACKR4, ACKR5, ADCYAP1R1, ADGRA1, ADGRD1, ADGRD2, ADGRE1, ADGRE2, ADGRE3, ADGRE5, ADGRF1, ADGRF4, ADGRG1, ADGRG2, ADGRG3, ADGRG5, ADGRL4, ADORA1, ADORA2A, ADORA2B, ADORA3, ADRA1A, ADRA1B, ADRA1D, ADRA2A, ADRA2B, ADRA2C, ADRB1, ADRB2, ADRB3, AGTR1, AGTR2, APLNR, AVPR1A, AVPR1B, AVPR2, BDKRB1, BDKRB2, BRS3, C3AR1, C5AR1, C5AR2, CALCR, CALCRL, CCKAR, CCKBR, CCR1, CCR10, CCR2, CCR3, CCR4, CCR5, CCR6, CCR7, CCR8, CCR9, CCRL2, CHRM1, CHRM2, CHRM3, CHRM4, CHRM5, CMKLR1, CMKLR2, CNR1, CNR2, CRHR1, CRHR2, CX3CR1, CXCR1, CXCR2, CXCR3, CXCR4, CXCR5, CXCR6, CYSLTR1, CYSLTR2, DRD1, DRD2, DRD3, DRD4, DRD5, EDNRA, EDNRB, F2R, F2RL1, F2RL2, F2RL3, FFAR1, FFAR2, FFAR3, FFAR4, FPR1, FPR2, FPR3, FSHR, FZD1, FZD10, FZD2, FZD3, FZD4, FZD5, FZD6, FZD7, FZD8, FZD9, GABBR1, GABBR2, GALR1, GALR2, GALR3, GCGR, GHRHR, GHSR, GIPR, GLP1R, GLP2R, GNRHR, GPBAR1, GPER1, GPR101, GPR119, GPR12, GPR132, GPR135, GPR139, GPR141, GPR142, GPR143, GPR146, GPR148, GPR149, GPR15, GPR150, GPR151, GPR152, GPR153, GPR156, GPR157, GPR160, GPR161, GPR162, GPR17, GPR171, GPR173, GPR174, GPR176, GPR18, GPR183, GPR19, GPR20, GPR21, GPR22, GPR25, GPR26, GPR27, GPR3, GPR31, GPR32, GPR33, GPR34, GPR35, GPR37, GPR37L1, GPR39, GPR4, GPR42, GPR45, GPR50, GPR52, GPR55, GPR6, GPR61, GPR62, GPR63, GPR65, GPR68, GPR75, GPR78, GPR82, GPR83, GPR84, GPR85, GPR87, GPR88, GPRC5A, GPRC5B, GPRC5C, GPRC5D, GPRC6A, GRM2, GRM3, GRM4, GRM6, GRM7, GRM8, GRPR, HCAR1, HCAR2, HCAR3, HCRTR1, HCRTR2, HRH1, HRH2, HRH3, HRH4, HTR1A, HTR1B, HTR1D, HTR1E, HTR1F, HTR2A, HTR2B, HTR2C, HTR4, HTR5A, HTR6, HTR7, KISS1R, LGR4, LGR5, LGR6, LHCGR, LPAR1, LPAR2, LPAR3, LPAR4, LPAR5, LPAR6, LTB4R, LTB4R2, MAS1, MAS1L, MC1R, MC2R, MC3R, MC4R, MC5R, MCHR1, MCHR2, MLNR, MRGPRD, MRGPRE, MRGPRF, MRGPRG, MRGPRX1, MRGPRX2, MRGPRX3, MRGPRX4, MTNR1A, MTNR1B, NMBR, NMUR1, NMUR2, NPBWR1, NPBWR2, NPFFR1, NPFFR2, NPSR1, NPY1R, NPY2R, NPY4R2, NPY5R, NTSR1, NTSR2, OPN1LW, OPN1MW3, OPN1SW, OPN3, OPN4, OPN5, OPRD1, OPRK1, OPRL1, OPRM1, OR10A2, OR10A3, OR10A4, OR10A5, OR10A6, OR10A7, OR10AD1, OR10AG1, OR10C1, OR10D3, OR10G2, OR10G3, OR10G4, OR10G6, OR10G7, OR10G8, OR10G9, OR10H1, OR10H2, OR10H3, OR10H4, OR10H5, OR10J1, OR10J5, OR10K1, OR10K2, OR10P1, OR10Q1, OR10R2, OR10S1, OR10T2, OR10V1, OR10W1, OR10X1, OR10Z1, OR11A1, OR11G2, OR11H1, OR11H12, OR11H2, OR11H4, OR11H6, OR11L1, OR12D2, OR12D3, OR13A1, OR13C2, OR13C3, OR13C4, OR13C5, OR13C8, OR13C9, OR13D1, OR13F1, OR13G1, OR13H1, OR13J1, OR14A16, OR14A2, OR14C36, OR14I1, OR14J1, OR14K1, OR14L1, OR1A1, OR1A2, OR1B1, OR1C1, OR1D2, OR1D5, OR1E1, OR1E2, OR1F1, OR1G1, OR1I1, OR1J1, OR1J2, OR1J4, OR1K1, OR1L1, OR1L3, OR1L4, OR1L6, OR1L8, OR1M1, OR1N1, OR1N2, OR1Q1, OR1S1, OR1S2, OR2A1, OR2A12, OR2A14, OR2A2, OR2A25, OR2A4, OR2A5, OR2A7, OR2AE1, OR2AG1, OR2AG2, OR2AJ1, OR2AK2, OR2AP1, OR2AT4, OR2B11, OR2B2, OR2B6, OR2C1, OR2C3, OR2D2, OR2D3, OR2F1, OR2F2, OR2G2, OR2G3, OR2G6, OR2H1, OR2H2, OR2I1, OR2J1, OR2K2, OR2L13, OR2L2, OR2L3, OR2L5, OR2L8, OR2M2, OR2M3, OR2M4, OR2M5, OR2M7, OR2S2, OR2T10, OR2T11, OR2T12, OR2T2, OR2T27, OR2T29, OR2T3, OR2T33, OR2T34, OR2T35, OR2T5, OR2T6, OR2T8, OR2V1, OR2V2, OR2W1, OR2W3, OR2Y1, OR2Z1, OR3A1, OR3A2, OR3A3, OR4A15, OR4A16, OR4A47, OR4A5, OR4B1, OR4C11, OR4C12, OR4C13, OR4C15, OR4C16, OR4C3, OR4C46, OR4C5, OR4C6, OR4D1, OR4D10, OR4D11, OR4D2, OR4D5, OR4D6, OR4D9, OR4E1, OR4E2, OR4F15, OR4F16, OR4F17, OR4F21, OR4F5, OR4F6, OR4K1, OR4K13, OR4K14, OR4K15, OR4K17, OR4K2, OR4K5, OR4L1, OR4M1, OR4M2, OR4M2B, OR4N2, OR4N4, OR4N4C, OR4N5, OR4P4, OR4Q3, OR4S1, OR4S2, OR4X1, OR4X2, OR51A2, OR51A4, OR51A7, OR51B2, OR51B4, OR51B5, OR51B6, OR51D1, OR51E1, OR51E2, OR51F1, OR51F2, OR51G1, OR51G2, OR51I1, OR51I2, OR51L1, OR51M1, OR51Q1, OR51S1, OR51T1, OR51V1, OR52A1, OR52B2, OR52B4, OR52B6, OR52D1, OR52E2, OR52E4, OR52E5, OR52E6, OR52E8, OR52H1, OR52I1, OR52I2, OR52J3, OR52K1, OR52K2, OR52L1, OR52M1, OR52N1, OR52N2, OR52N4, OR52N5, OR52R1, OR52W1, OR56A1, OR56A3, OR56A4, OR56A5, OR56B1, OR56B2, OR56B4, OR5A1, OR5A2, OR5AC2, OR5AK2, OR5AN1, OR5AP2, OR5AR1, OR5AS1, OR5AU1, OR5B12, OR5B17, OR5B2, OR5B21, OR5B3, OR5C1, OR5D13, OR5D14, OR5D16, OR5D18, OR5F1, OR5H1, OR5H14, OR5H15, OR5H2, OR5H6, OR5I1, OR5J2, OR5K1, OR5K2, OR5K3, OR5K4, OR5L1, OR5L2, OR5M1, OR5M10, OR5M11, OR5M3, OR5M8, OR5M9, OR5P2, OR5P3, OR5T1, OR5V1, OR5W2, OR6A2, OR6B1, OR6B2, OR6B3, OR6C1, OR6C2, OR6C3, OR6C4, OR6C6, OR6C65, OR6C68, OR6C70, OR6C74, OR6C75, OR6C76, OR6F1, OR6J1, OR6K2, OR6K3, OR6K6, OR6M1, OR6N1, OR6N2, OR6P1, OR6Q1, OR6S1, OR6T1, OR6V1, OR6X1, OR6Y1, OR7A10, OR7A17, OR7A5, OR7C1, OR7C2, OR7D2, OR7D4, OR7E24, OR7G1, OR7G2, OR7G3, OR8A1, OR8B12, OR8B2, OR8B3, OR8B4, OR8B8, OR8D1, OR8D2, OR8D4, OR8G1, OR8G5, OR8H1, OR8H2, OR8H3, OR8I2, OR8J1, OR8J3, OR8K1, OR8K3, OR8K5, OR8S1, OR8U1, OR8U3, OR9A2, OR9A4, OR9G1, OR9I1, OR9K2, OR9Q1, OR9Q2, OXER1, OXGR1, OXTR, P2RY1, P2RY10, P2RY11, P2RY12, P2RY13, P2RY14, P2RY2, P2RY4, P2RY6, P2RY8, PRLHR, PROKR1, PROKR2, PTAFR, PTGDR, PTGDR2, PTGER1, PTGER2, PTGER3, PTGER4, PTGFR, PTGIR, PTH1R, PTH2R, QRFPR, RGR, RHO, RRH, RXFP1, RXFP2, RXFP3, RXFP4, S1PR1, S1PR2, S1PR3, S1PR4, S1PR5, SCTR, SMO, SSTR1, SSTR2, SSTR3, SSTR4, SSTR5, SUCNR1, TAAR1, TAAR2, TAAR5, TAAR6, TAAR8, TAAR9, TACR1, TACR2, TACR3, TAS1R1, TAS1R2, TAS1R3, TAS2R1, TAS2R10, TAS2R13, TAS2R16, TAS2R19, TAS2R20, TAS2R3, TAS2R30, TAS2R31, TAS2R38, TAS2R39, TAS2R4, TAS2R40, TAS2R41, TAS2R42, TAS2R43, TAS2R46, TAS2R5, TAS2R50, TAS2R60, TAS2R7, TAS2R8, TAS2R9, TBXA2R, TRHR, TSHR, UTS2R, VIPR1, VIPR2, VN1R1, VN1R2, VN1R4, XCR1
Column: 41467_2026_76564_MOESM5_ESM.xlsx-Sheet1-ensembl_gene_id

Paper: PMC13575135
